Paper: PMC2963015
Gene lists read by software from the paper's tables and supplementary files (Rummagene). Names were converted to human gene symbols, whatever the organism studied; row order is not kept.

Column: v1.xml-Table_3-Gene_Symbol
Genes (24): ABLIM1 ATRX CEP350 CHD9 EIF4G3 EXT1 FBXO42 HECTD1 HNRNPD IQGAP1 KLF3 NFATC2IP OSBPL8 OTUD4 PTPRC SLC16A7 SLX4IP SPAG9 SYNC SYNJ2BP THAP6 ZNF254 ZNF567 ZNF587
